Paper: PMC13734958 (part 2 of 3)
Source: Rummagene, which extracts columns of genes from supplementary tables. Genes are given as human symbols even where the study used another organism, and not in the table's order.

Column: mmc2.xlsx-Treg_effector-gene
Genes (218): SLFN12L, RDX, SMAP2, TRERF1, IL32, RTKN2, IL7, ADAM10, OPTN, PARP14, IL2RA, CEP128, HERPUD1, RASA1, TP53INP1, PHACTR2, HLA-A, ZNF292, FHIP2A, PALM2AKAP2, ANXA2, TTC39C, RCSD1, LDLRAD4, SKAP1, ARHGEF12, SGMS1, SYNE2, VPS54, CD52, UGP2, B2M, ZC2HC1A, TNFRSF9, TAFA2, TTN, FANK1, DARS1, ST8SIA4, FOXN3, PYHIN1, CAPN2, RAB11FIP1, OTULIN, ACTA2, GNG2, EIF4E3, CASP8, LMNB1, TBC1D4, NPC1, GATA3, KAT2B, SAMSN1, DGKH, PHTF1, ZFYVE28, NSD3, STX11, TAB2, HLA-C, ZNRF1, ERAP2, UTRN, SMCHD1, TNIK, ST8SIA6, IQGAP1, ICOS, ATP2B1, CLDND1, RAP1A, APOL6, SLC9A9, VAV3, ESR2, ATG5, MAF, ATP2B4, ZNRF2, IL12RB2, CCR6, ACTN4, PCNX1, DGKE, VPS13C, PICALM, PARP12, CMTM6, SYNRG, THADA, EED, TBK1, MYO5A, ARID5B, CD99, INPP5D, HAPLN3, DOCK2, PIK3R5, DUSP16, ZC3H12D, FAS, TOX, CCDC7, SCLT1, PTPRJ, DNAAF9, MIB1, CD63, TNFRSF4, SLC12A6, IKZF2, GLB1, CCDC141, GBP5, CHST11, PBXIP1, HUWE1, CELF2, DGLUCY, DCP1B, E2F3, VCPIP1, HS3ST3B1, IL2RB, TNFRSF1B, STAMBPL1, RNF213, ARHGAP25, ZBTB38, TMEM140, PDE4B, ANTXR2, PAG1, TPM4, ATXN7L1, ANKRD10, LTB, RASGRP1, ZC3H7A, NCOA1, ATP8B2, MDFIC, GNAQ, DDHD1, ABI1, RCBTB1, PRDM1, IQGAP2, ARL15, IL18R1, REEP5, TIGIT, GK, STK10, RABGAP1L, ZNF831, NCOA2, PHKB, MAP3K5, TRIM22, ATXN1, TENT5C, PCED1B, GLUD1, BACH1, USP15, NAP1L4, JAZF1, PPP1R16B, CLIP1, AKAP11, MYO1F, CCR4, SP100, DENND1B, ABHD3, HNRNPLL, ZNF101, RPS6KA5, GLCCI1, RAD21, MCF2L2, EPSTI1, CD28, FOXO1, SLC9A7, CYBA, ITGB1, STAM, IL10RA, GBP1, CTLA4, CASK, PREX1, PLCG2, NIBAN1, KIAA0040, VOPP1, S100A4, PHTF2, CD58, RGS1, ARL6IP5, MAN1A2, EPS15, CTSC, TANK, ETS1, FAM53B, SH3KBP1, FOXP3, XRN1, SPPL2A, TBC1D5, ADAM12, SAMHD1

Column: mmc2.xlsx-RASA3_resting-gene
Genes (231): RPL19, SKI, CCDC7, UNKL, YPEL5, SMAP2, CCND3, BORCS5, IL32, RPS29, RNASET2, SAMHD1, ARHGDIB, DOCK2, SORL1, HECA, TLE5, STX8, DDX17, RPL3, ZNF101, XYLT1, TSPAN14, CORO7, RPL23A, PREX1, CHST11, RPS19, EEF1A1, IQSEC1, DYNLT1, RPL30, RPS20, VOPP1, RPL7, HNRNPH1, HIVEP3, SYNE3, MYLIP, CELF2, TSC22D3, ERN1, RPL18A, CLYBL, TRAPPC9, MSI2, RPS3, CAPZB, NUP210, AHNAK, FRY, RPS15, DPYD, SEPTIN9, TSPAN18, RPL23, RPL27A, RPS24, RPS4X, RPL32, RPL17, CD5, TXNIP, BIN2, RAB43, JUND, RPS25, ACAP1, DENND6A, PIK3R5, RPL36, UBASH3B, FBXW4, SPOCK2, NACA, TMC8, SNX29, RPL41, RPSA, TENT5C, ATP5F1E, PAG1, RPL7A, RPL11, RPL36A, RPS16, FTL, RPL10, RPL29, PPP1R16B, KAT2B, DGKZ, PIK3CD, RPS12, RPS5, RPL26, PXN, RPS7, ANXA11, FAM53B, ARHGEF3, PNRC1, PATJ, TMC6, MGMT, RPS27A, ARHGAP15, MINK1, RPS8, ECHDC2, SLC44A2, RPL38, CRYBG1, ESYT2, TMEM63A, ZFYVE28, TRERF1, FBXO33, CLK1, RPL39, RPS6, TPM4, MCF2L2, SLFN12L, KCNQ1, RPS11, EEF1G, INPP5D, MYO1F, GPRIN3, PCSK7, ITGB1, RPL22, ZNF831, STK10, RACK1, RPL14, TCF7, FTH1, RPS3A, RPL24, RPS18, OGA, RPL37, CDC14A, KAT6B, PTK2B, UTRN, RPL10A, TMSB4X, RPL12, BAZ2A, FLI1, PLCG2, RPL6, RPL31, SKAP1, RCSD1, DISC1, RPL4, CYTH1, CCDC69, CCNL1, RPL28, TMEM181, UQCRB, ANXA6, SCML4, RPS28, RPL21, DYNC1H1, CCDC88C, B4GALT1, SLC39A11, PRKCB, RPS26, IQGAP2, ACTB, TC2N, LMF1, RPS27, ST3GAL1, S100A4, MORF4L1, ARHGEF1, LITAF, RPL35, UBA52, RPL27, RPL8, ARHGEF18, RPS15A, LPP, RPS23, MAP3K5, SEMA4D, NOL4L, STK39, PACSIN2, RPL13, TPT1, THOC3, ATP8B2, MAP2K6, SF1, RPS10, ERGIC1, SERINC5, NCALD, RPL13A, RPL34, RAP1GAP2, RPLP2, H3-3A, ACTG1, ZNF700, FOXN3, DGKA, PER1, RASA3, TRABD2A, RPL35A, MYBL1, NOP53, RPS14, TAFA1, PLEKHA2, EEF1D, TMSB10, RPL9, RPL37A

Column: mmc3.xlsx-Naive-gene
Genes (558): TMSB4X, RPS27, ZCCHC7, LRCH3, HNRNPA1, SOS2, TLE3, RNF216, LBH, RNF168, KLHDC2, NR3C2, DNM2, CSNK1A1, RPL21, RBPJ, TBCD, ITGA6, LRRFIP1, DIP2B, LYPLAL1, DPYD, JAZF1, OCIAD2, MT-ND1, ARHGAP5, FAAH2, AKAP10, ZSWIM6, KLHL6, RPL14, CREM, LIMS1, MACF1, ZNF254, GAPDH, FDFT1, TRIM5, FHIT, ELMO1, PTGES3, BAZ1A, SNX9, HDAC4, GPR171, ZC3H8, PDXDC1, BIRC2, MAP3K1, MYL6, YWHAE, XPO6, AKT3, USP47, RPL13, SRGN, DIS3, PPP1CB, ACSL4, MDM2, COX6C, ETS1, KIF2A, CDHR3, AP3M2, RBMS1, PFKFB3, SETD1B, TAF7, EZR, CCR7, ARHGEF7, HMGB1, IREB2, SELENOF, TRIM24, AOAH, MSN, GRK5, SCAF11, RPS14, CFLAR, KLHL24, GPCPD1, SKIL, CHIC2, MTR, RPS9, FYB1, RPL19, EIF3H, AKAP13, GPR183, MIA3, RNF138, IL32, TRANK1, RPS3A, RPL11, CXCR4, TSC22D1, RGCC, CALM1, CD3E, SFMBT2, ELK3, LRRN3, ST3GAL5, ENO1, IL21R, STRADB, CD6, PHF20L1, SCML1, MBD5, UTRN, FER, EEF1B2, LAT, ERC1, XPOT, ARL17A, PDE7A, ARID3B, RGS10, ZC3H13, MBP, CMTM7, CLASP1, PKIA, CD3D, RNASET2, HLA-C, RPLP0, EEIG1, IFNAR2, CHPT1, GAB2, CD247, H3-3B, PRKAR2A, CEMIP2, CSGALNACT1, SLC37A3, BICRAL, ZCCHC14, TBC1D22A, EEIG2, OSBPL8, WSB1, PAFAH1B1, KMT2E, RPL5, ATXN1, FOXO1, LIMD2, CYTIP, IKZF3, HIPK2, HLA-A, CCDC66, RPL15, GLIPR1, SENP7, ELOVL5, PIK3IP1, MT-CO2, ZMYND11, SARAF, USP15, RNF149, ECHDC1, MSL3, CAMK1D, PDE7B, ARID5A, ATXN7L1, SRSF5, SLC4A7, ARHGEF1, GIMAP7, NAE1, CHD7, PRKCB, ZFC3H1, APBA2, CANX, FBXO34, TGFBR3, TBCK, KDM7A, ARHGAP15, P2RY10, ATG7, B2M, TBL1X, IL4R, NBPF15, PTP4A2, YWHAB, SLC38A1, PAG1, MYB, RPL27A, SLC9A8, APP, RAB3GAP1, S100PBP, PLEC, ATP6V0E1, TSHZ2, TGFBR2, RUNX1, PPP2R5C, KAT6A, RPL23A, FXYD5, ARPC1B, LYST, WWOX, VOPP1, MYL12B, ATXN2L, SLC30A9, USP24, TAB2, RFFL, BCL2, RBM25, HIVEP1, CMSS1, ATP8A1, PKM, RUNX3, TSPAN14, ICE2, PJA2, PLEKHA2, ANXA6, CD53, DMTF1, S1PR1, RBM5, DNAJC1, PIK3R5, COA1, ZNF217, MGMT, MAP3K2, EIF3A, SUCO, SSH2, SLFN5, PITPNC1, STAT6, LPAR6, TRERF1, SRSF2, HNRNPDL, SPOCK2, CALD1, KLF3, BTN3A2, ERBIN, UGP2, TNFAIP8, FMNL1, ZNF148, NDUFA12, SEPTIN6, RPL4, RPL29, AGO2, SH3GLB1, DEF6, CMTM8, NKD1, MNAT1, KTN1, RPLP1, RNMT, RPS25, CRYBG1, PRKCA, SF3B3, ITPKB, TMBIM6, CD44, ANKRD11, ITPR2, RALA, CSGALNACT2, CBFB, SAMSN1, SECISBP2, VPS4B, PRMT2, KLF13, HGSNAT, SLC38A2, LMBR1, YWHAZ, RPS26, LDLRAD4, TES, MT-ND5, UTY, CERS6, TRIM22, EP400, KRAS, CD3G, TRAK2, WASHC4, RPL35A, ARL4C, RCSD1, MSL2, SKI, UBASH3B, BRD1, FAM184A, RPL26, TP53BP2, XRRA1, SVIL, USP53, ALG13, PI4KA, SPTBN1, PSMA6, SLC30A7, DOCK9, SMAD7, PDE4B, KIAA1328, RIF1, MXI1, ITM2B, CNIH4, KIF20B, ABTB3, SLAIN2, MBNL2, KDM3A, BMP2K, EVI2A, RPS18, PPP1R21, ARHGEF3, RPL10A, ITPR1, UBA52, GATAD2B, GBE1, KLF7, G3BP1, UPP1, TNFRSF10B, GNB1, RAPGEF6, TNFAIP3, ABLIM1, RPLP2, SUN1, KCTD20, ADAM10, LRRC7, CLEC2D, PHF11, LTB, GNAS, TLE4, ENOSF1, CEP170, RNF213, INPP4B, ICOS, USP34, CD7, RPS16, SLC9A9, GIMAP5, MFHAS1, PAM, RNF125, PTK2, YPEL2, PHACTR2, DPH5, SNTB1, HNRNPUL1, CASP8, BICDL1, GIMAP2, XBP1, APOLD1, DNHD1, P2RY8, PMEPA1, GPR174, RPL37A, TMBIM4, RHEB, BTBD9, TMEM41B, LPXN, ZEB1, PDCD4, SPATA13, FOXP1, NOTCH2NLC, CAMK4, RPL18, PLAG1, HBS1L, ZKSCAN1, SAMD4B, PELI1, TMEM123, HIPK3, LEPROTL1, TMEM131L, CAMSAP2, JMJD1C, NELL2, PCBP3, SRSF3, SLC20A2, SMCHD1, RASGRP1, CD96, RPS15, NFATC3, FMN1, FTH1, ZFP90, MARF1, ZFP36L1, CYSLTR1, SLAMF6, IQCB1, WASHC3, PRKCQ, NR3C1, ANKH, SPG11, ITK, RSRP1, SLCO3A1, TMEM45B, CD99, UBE2H, SYTL2, PTTG1IP, DENND1A, FYN, MAML3, FILIP1L, RPS6KA2, GPR132, ARHGAP26, BTG1, GIMAP1, EML4, STK17B, MYO9A, SEPTIN7, PRRC2C, CMIP, HDLBP, INTS10, ZFP36L2, MAN1C1, SUPT20H, GDI2, NDFIP1, AFF1, MAML2, ABCC4, HLA-E, NLRC3, GCNT4, DEAF1, HERC1, RPSA, VIM, IGF1R, LCP2, DOCK10, UBE2E2, JOSD1, MAP4K4, AFG2A, ARRDC2, XPO1, GRIP1, R3HDM2, PYHIN1, PSMB9, KLHL2, OGA, NCOR1, BACH1, SSBP2, MT-ATP6, RAB21, RPS21, TTC3, DDB2, CD2, TRDMT1, TLK1, TIPARP, GCC2, RPS27A, RFTN1, IDS, TMOD3, TRIM4, CD55, AHI1, IL7R, ATP6AP2, PCGF5, GIMAP8, MT-CO3, RPS3, GTPBP10, PABPC1, STK17A, DDI2, CCPG1, JADE1, ATP10A, PTPRJ, IFT80, BACH2, ZHX2, LAPTM5, RPS27L, ASCC3, ARRDC3, CLK1, APPL2, AMD1, HNRNPM, GARRE1, SRSF11, CLPX, ARL17B, FAM107B, TMOD2, NUMA1, RPL30, TNFRSF25, IQGAP1, BOD1L1

Column: mmc3.xlsx-IL-10_Th1-like-gene
Genes (10): BZW2, H3-3B, EIF5, STT3B, SLC16A1, ATP13A3, KLF6, EZH2, IFRD1, ATP1A1

Column: mmc3.xlsx-Th17-like_memory-gene
Genes (336): MBNL1, PAM, RPS21, GPR183, FTH1, RPL13, RPS3A, RPL7, EPC1, TTC3, RPS24, DUSP16, CD44, ITGB1, KDSR, RBMS1, GLIPR1, AFDN, CDKN1B, HNRNPDL, ZHX2, RPL10, LPGAT1, RPS29, CSGALNACT2, PDE4D, KDM5B, RBM33, SLCO3A1, UBAC2, USP47, TMEM131L, SKIL, HLA-A, RPS5, MT-ND2, RPLP0, RPL18, EMP3, SYNJ2, RPL34, SATB1, GPATCH2L, SPG11, SUMF1, FAU, SYTL3, TMSB4X, EPC2, LDLRAD4, BACH2, SMARCC1, NEO1, RPL39, ITPR2, WWP1, TRIM22, LGALS3, HNRNPH1, PTPRC, RIPOR2, AGO2, DIP2B, JAZF1, SVIL, HNRNPA1, RPL41, RPL37A, RPS3, RPL27A, KMT2E, WSB1, MT-ND4, CCR6, RUNX2, CAMSAP2, DARS1, MYBL1, SETD3, PURA, CD3D, INPP4B, ETS1, RPL36A, CDC42, OXNAD1, NDUFV2, FAAH2, TPM3, CENPK, EEF1A1, RNF111, SFMBT1, SMG7, IL4R, IKZF3, RPL15, BTG1, RPL37, EML4, RAPGEF1, BCR, RPL18A, PKIA, AKT3, TLE4, RPS15A, RPS11, PIK3CA, CCM2, RPS27A, UBA52, RPL11, TRMT11, CSNK1A1, RPS4X, RPS23, CLEC2D, PHC3, THEMIS, STK24, SNX9, HIPK2, CD247, ADAM12, AFF1, RPL38, AGPAT5, ZNF292, TNFAIP3, HIVEP2, RPS6KA3, MAPK6, IRF1, CD96, RPS17, KLHL28, MCL1, CCND2, MT-CO3, IL2RG, NKTR, RPL13A, ARL17A, ALOX5, MAP3K1, ARHGAP26, MYL6, MGAT4A, CAMK1D, TARDBP, GAPDH, P4HA1, MYH9, DDI2, MT-ND3, TMEM245, B2M, DDX17, RPL28, PLCL1, TMEM131, CYTIP, CHD1, PABPC1, SLC9A9, HUWE1, CCSER2, SYTL2, FNBP1, NELL2, MYO1D, PITPNC1, HDAC4, RPS20, RALA, CRY1, PNISR, RPL17, GARRE1, CXCR4, USP24, NOTCH2NLC, OGT, RNMT, H3-3B, GOPC, RPS13, PZP, TOMM7, IL7R, RPS16, IVNS1ABP, RPL24, REPS1, RPSA, STAM, RPS19, NIBAN1, RPL10A, SQSTM1, LMBR1, TRAF1, ZSWIM6, RPS28, PLCG2, RANBP9, ZC3H12D, PPP1CB, TBL1X, SUPT3H, RPS12, RPS15, RPL19, CD58, PIK3R1, ATXN1, HLA-C, SPOCK2, CD28, JMJD1C, PTPN4, RPL35A, RPS6, LARP1, SLFN5, LPAR6, IKZF1, SLC38A1, POU6F1, TMOD3, AKAP9, TXNL4A, DDX5, ZBTB1, RPS18, NACA, RPS14, ARID4B, RNF34, TAB2, FAM241A, ABTB3, RPL23A, SRSF11, ZFP36L2, MACF1, BCL2, SNRNP70, PSMA5, INO80, TAFA1, RPL3, RORA, RPS26, LGALS8, PPP2R5C, RFTN1, RPL23, RPS10, MAML3, TPT1, JAML, RPL9, DST, RPL36, NOL7, STK17B, UBE2Q2, PDE8A, RPS2, ORMDL1, VIM, RPS27, PFKFB3, ZNF721, PARP8, SRGN, RPS8, RPL30, NPIPB5, LYST, SOS2, TNRC6B, RNF145, KTN1, RAP1B, RPLP2, KDM3A, SAMD3, GAB2, ST3GAL1, ARID4A, SMURF1, MBP, PTTG1IP, ANTXR2, GCC2, SARAF, NT5C3A, BIRC3, PDK1, CMIP, SNRNP200, EIF4E, A2M, NAA25, EPG5, RPL27, ARL4C, LY75, ITPKB, CAPN2, FAM13A, CCR7, AVL9, HLA-F, MT-CO2, KLF12, ADCY9, RASA1, RPS9, SEPTIN6, FRY, ICOS, RPL31, GLUD1, NEK1, RACK1, MAP3K4, PRMT2, ADK, RSRP1, STAT4, RPL21, CNBP

Column: mmc3.xlsx-Th1-like_memory-gene
Genes (306): TMSB4X, PABPC1, LUC7L, BTN3A2, KAT6A, SRSF11, RPL32, RNF19A, MAP3K14, MAP3K2, CBLB, ITPR2, SIPA1L1, TULP4, TMOD3, RPS18, UBC, PPP3CB, RPS23, FAAH2, CDK6, FNDC3B, SRP54, RNF216, DDX5, RPS6KA2, ZC3H12D, P2RY8, GPR183, KLHL2, TBCK, RPS16, RETREG1, TIAM1, ZFP36L2, SARAF, LRRC8C, FTH1, TAB2, LRRC8D, CLEC2D, MED13L, HBS1L, OSBPL8, LEPROTL1, PRKACB, RPL37A, BACH2, PTEN, DIDO1, RPLP1, RPL23, PSME4, RPS4X, CCR7, ANKH, PTGER4, HGSNAT, CSNK1A1, PFKFB3, NELL2, RPS12, RPS19, ITPKB, FILIP1L, HDAC4, CD96, CSGALNACT2, RUNX3, SHLD2, NOTCH2NLC, ZNF704, PDCD4, TNFAIP3, GLIPR1, ANXA1, VPS4B, MRPS6, ID2, UBA6, RPS14, ERC1, TTC1, OXNAD1, SF3B1, RPL13A, UBA52, GON4L, RPL36, PDXDC1, CD2, MAST4, TTC3, MT-ND3, PTPRJ, RPS15A, SESN3, ZNF267, SYTL3, PRRC2C, MAML3, DNAJB6, ACVR2A, TPT1, IDS, STAT4, CRY1, SGMS1, RPS27, MT-ND4, PAK2, SLCO3A1, TRIM22, SATB1, CEMIP2, SNX9, BIRC3, TRAT1, GNG2, UBA2, SPG7, XIAP, HERPUD2, HSP90AA1, GCC2, RALA, CD44, IGF1R, PMEPA1, RPL24, FNBP1, PRKCA, BRAF, ATP8A1, OGT, CD247, CAPZB, CMIP, RPS29, SIN3A, RCAN3, RPL5, STOM, SQSTM1, RPL39, ADK, RPL38, PKM, CD3D, RNF125, LRRFIP2, MAN1C1, PITPNC1, LRCH3, GSPT1, ITGA4, ABLIM1, AHR, RPL18A, NPIPB5, RPS17, CXCR4, EEIG1, PUM3, CLDND1, USP53, H3-3B, JMJD1C, FOXP1, RPL13, NAP1L1, RNF145, JAZF1, BRD1, APBB1IP, RPL3, RPS8, RPL18, IPO7, ABCC1, IL7R, RPL30, PIK3R1, VIM, AGO2, KMT2E, TMEM41B, NT5C3A, HMGB1, SFMBT2, GPR171, AFF1, ASCC3, ETS1, CFLAR, MCOLN2, SPTBN1, RFFL, SVIL, OXR1, NR3C1, CAND1, WWOX, TRERF1, TNFAIP8, CDYL2, DUSP16, BICDL1, MYL6, RPLP2, HLA-A, BCL2, ZEB1, EEF1A1, USP47, HLA-C, RPS25, RPL34, PDE4D, STK17B, CD55, IL2RG, CDK17, NIBAN1, SUPT3H, SLFN12L, CAMK4, RBMS1, MCL1, SRGN, RPS28, LYST, RPL41, CMSS1, HERC1, FYN, RPS15, TGFBR2, CAMK1D, USP36, ARHGEF7, KIF2A, SH3GLB1, RPS2, RPL35, CMTM8, RPS27A, RPS6, RPL36A, CYTIP, RBPJ, SRSF4, RPL37, TESPA1, SLFN5, ARL4C, FAM107B, GPCPD1, RPS11, MACF1, NBEAL1, RPL12, RPL27A, XPO6, RPL26, CSGALNACT1, HNRNPR, CD99, DIP2B, SPG11, CD58, SPCS3, IL4R, SP140, IFNAR2, MAML2, RPS21, IQGAP1, RPTOR, RPL11, SNTB1, ATXN1, PCNX1, SERPINB9, RPS20, PELI1, SLC38A1, LDLRAD4, RPS3A, ANKRD36, ITGA1, CLOCK, GAB2, DDI2, SAMD3, RPL10, RPS3, TRAK2, RPL23A, RFTN1, STAT3, SAMSN1, UBE4A, STK24, PDE4B, SETD2

Column: mmc3.xlsx-Th2-gene
Genes (11): BCL2, STAT4, SRSF2, CENPK, SLCO3A1, MT-CO3, TRERF1, HLA-C, PABPC1, JAZF1, TFCP2

Column: mmc3.xlsx-Treg_naive-gene
Genes (11): CMSS1, CAMK1D, BACH1, BTG1, SKIL, CD44, SLCO3A1, PMEPA1, ABLIM1, VIM, LRCH3

Column: mmc3.xlsx-early_active-gene
Genes (53): SUCO, MAT2A, TUBB4B, SEM1, USP53, CRYBG1, EIF1, IRS2, HSP90AB1, SLC12A2, HSPE1, ATP1B3, RAD21, CD247, TANK, ZNF331, SYTL3, ZNF10, HSP90AA1, RPL38, ARID4A, NAA16, SRSF2, CCT3, HYCC2, FUS, PITPNC1, RSRC2, GPBP1, SGK3, PTGES3, PDIA3, PPP1R2, PNN, PLCG2, HSPA9, STK17B, PLEKHB2, GPR132, PCNX4, PLCL1, ARHGDIB, ZC3HAV1, HSPA8, ELL2, TTC14, UBC, CD55, HIF1A, CHD1, TIAM2, CHD3, TMEM131L

Column: mmc4.xlsx-full_dataset-gene
Genes (73): ARID5B, RNF19A, MYO1B, IL2, CLDND1, GIMAP5, TNIP3, ATXN1, CASK, TNRC6B, CCR6, IRF4, CBLB, BICDL1, TNFSF8, TIGIT, DUSP16, ETS1, HIF1A, MYC, INPP4B, SESN3, PTGER4, MDN1, ELL2, IKZF2, TOX, MAF, TIAM1, TSPAN5, AHR, TSHZ2, GBP2, NFIL3, BCL2L11, GLS, B3GALT2, PRR5L, JARID2, CDK6, IL7R, ITGB1, GIMAP7, ICOS, ID2, LRRC8B, FOXP1, ZEB2, CYTIP, MAML2, SLC7A5, CD44, NAMPT, SOCS3, ITGA4, CCR7, KLF6, CAMK2D, IL21R, IL2RA, SNX9, PRDM1, CCR4, GBP5, LRRC8C, CCND2, FOSL2, PKIA, CD274, SLA, SYNJ2, CTLA4, BACH2

Column: mmc4.xlsx-Early_RA_only-gene
Genes (75): TIGIT, FOXP1, GIMAP5, LRRC8C, SATB1, GBP5, CCR6, BCL2L11, TSPAN5, MYO1B, IL2RA, CD44, RNF19A, CCND2, CCR4, TNFSF8, PRR5L, PKIA, BATF, GBP2, ID2, MDN1, JARID2, BACH2, AHR, PTGER4, IL21, SOCS3, IRF4, TNIP3, PCBP3, TSHZ2, NAMPT, HIVEP2, QTMAN, FYN, PRDM1, IL7R, KLF6, IL2, MYC, CAMK2D, HIF1A, ZEB2, CTLA4, CLDND1, LRRC8B, SNX9, RBPJ, ICOS, IKZF2, ITGB1, CYTIP, LRRN3, TNRC6B, FNBP1, TIAM1, IL21R, SYNJ2, CASK, GLS, TOX, ATXN1, ARID5B, CDK6, NEDD9, ELL2, MAML2, RTKN2, GIMAP7, ITGA4, MAF, CBLB, INPP4B, SLA

Column: mmc4.xlsx-rRA_only-gene
Genes (79): FOSL2, FNBP1, IL2RA, INPP4B, GBP5, RNF19A, NAMPT, DUSP16, SLAMF1, TSHZ2, GLS, CTLA4, CD274, ARID5B, TIGIT, CDK6, TNRC6B, ID2, B3GALT2, FOXP1, FRY, IL21R, MYC, GPR183, TOX, IRF4, AHR, ATXN1, CAMK2D, MAF, LRRC8C, HIF1A, DUSP4, DUSP22, PTGER4, RORA, LRRC8B, SLA, GBP2, BATF, GIMAP5, CCR4, TNIP3, MAML2, MYO1B, CCR6, BACH2, ADAM19, CD2, ADD3, CD44, SELL, PRDM1, CD47, KLF6, SOCS3, TIAM1, GIMAP7, CBLB, SESN3, ICOS, QTMAN, MDN1, TSPAN5, SYNJ2, ITGA4, IL2, IL1R1, CYTIP, ITGB1, ELL2, IKZF2, BCL2L11, ZEB2, YWHAQ, JARID2, NFIL3, IL7R, PKIA

Column: mmc5.xlsx-BACH1_target_genes_eRA-Early_RA_129_BACH1_putatative_target_genes
Genes (121): BICDL1, KLF6, ZNF827, BHLHE40, IL12RB2, RCL1, CD274, NDFIP2, EZH2, CCSER1, IL7R, CCR4, ADAM23, CD109, NFIL3, PRDM1, NAMPT, ITGB1, TIAM1, TG, ADAM12, SLA, SPRY1, PLCB1, STAT5B, YWHAQ, CCR6, IER3, VMP1, JARID2, GBP5, GPR183, AHR, TGFBR3, MAF, SRGN, RNF19A, IRF4, PTPN13, DDX21, NR3C1, ADAM17, INPP4B, MDN1, LRRC8C, CD69, ENO1, KDM6B, TNFSF8, NEDD9, HLF, ZEB2, SLC16A1, GLS, DDX10, FNBP1, CD44, SNX9, CCL20, SYNJ2, ELL2, GFI1, IL2RA, BZW2, BCL2L11, IL2, PIM3, NOL10, ARID5B, CXCR4, PRR5L, ST8SIA1, STAT5A, PFKP, PKIA, TET3, FRMD4B, FOSL2, CCL5, TNIP3, CEP83, TXNRD1, WDR43, STRIP2, BATF3, SLC7A5, RGS1, SLC7A11, NT5E, ID2, TSPAN5, SLC43A3, ATXN1, ATP1B3, SLC4A10, PTRH2, TMCC3, RYBP, CLDND1, PAM, PTGER4, CYTIP, NFKB1, LRRC8B, EPHA4, BATF, GZMB, CHSY1, MB21D2, GFOD1, CD40LG, NTN4, AGO2, TNFSF14, CDK6, MTHFD2, SGPP2, MYO1B, CEBPD, SREBF2, CBLB

Column: mmc5.xlsx-BACH1_target_gene_rRA-Refractory_RA_136_BACH1_putatative_target_genes
Genes (129): SLC7A5, PIM3, JARID2, IL2, FAM184A, MAMLD1, MCOLN2, GFI1, EZH2, PTGER4, DUSP5, ADAM23, RNF19A, KDM6B, PAM, SOCS3, PLCB1, KLF6, DUSP2, LRIG1, TG, NT5E, DDX10, SND1, GPR183, CCR6, CEP83, TSPAN5, HIF1A, TET2, PRDM1, CCR4, IRF4, TXNRD1, BATF3, LGALS3, SIPA1L2, TPRG1, ARID5B, PKIA, ATXN1, GLS, SLA, AHR, NDFIP2, HLA-E, MDN1, INSIG1, CLDND1, CHSY1, GBP5, ADK, RYBP, CD44, CD274, IRF8, ELL2, RCL1, NEDD9, VMP1, IL12RB2, STRIP2, FNBP1, IL7R, SREBF2, SYNJ2, CYTIP, GLIS3, IL1R1, MRPL39, NFIL3, MYC, MAF, ITGB1, CD40LG, ZNRF3, DUSP16, ATP1B3, PFKP, TNFRSF9, SLC16A1, LRRC8B, CD2, NTN4, STAT5A, ZEB2, CCL5, SLC43A3, CDK6, NAMPT, MYO1B, IL21R, GLI3, ITGAV, TIAM1, KSR1, CCND2, IER3, CCL20, IL2RA, WDR43, CD109, FURIN, RORA, TNFSF14, PTRH2, NFKB1, LRRC8C, INPP4B, CPD, YWHAQ, FOSL2, CD69, F5, SGPP2, PTPN13, SNX9, GNAI1, CD47, PRR5L, TNIP3, BATF, FRMD4B, GBP2, MTHFD2, GFOD1, KIT, BZW2, BICDL1

Column: mmc5.xlsx-FOSL1_target_genes_eRA-Early_RA_120_FOSL1_putatative_target_genes
Genes (112): ATXN1, TNFSF8, PKIA, STAT5A, BATF3, MDN1, GFOD1, PRDM1, CCL5, ITGB1, ADAM17, SLC4A10, SPAG1, BICDL1, SNX9, PTRH2, TET3, NAMPT, ATP8B4, NFKB1, MTHFD2, CD40LG, BZW2, PAM, JARID2, ITGA4, ARID5B, WDR43, CD109, CDK6, EPHA4, AHR, CCL20, CD69, NT5E, FRMD4B, RYBP, CLDND1, ZNF827, SLA, ID2, DUSP4, NDFIP2, RNF19A, CEP83, LRRC8B, YWHAQ, CD274, MYO1B, TXNRD1, ZEB2, KLF6, SND1, IRF4, BCL2L11, SGPP2, INPP4B, ELL2, PFKP, NTN4, SPRY1, SLC43A3, CXCR4, ENO1, EZH2, ADAM23, SYNJ2, VMP1, SUSD6, MB21D2, PTGER4, CHSY1, GZMB, FNBP1, BHLHE40, YES1, SLC16A1, GPR183, DDX10, CBLB, SLC7A11, MRPL39, ATP1B3, BCL2A1, IER3, ADAM12, BATF, IL2, PRR5L, TNIP3, TG, SREBF2, LRRC8C, NFIL3, TSPAN5, BCL2L1, NOL10, ST8SIA1, STRIP2, PLCB1, NEDD9, CCR4, PIM3, CD44, CYTIP, SIAH2, IL2RA, ANTXR2, SLC7A5, CCR6, IL12RB2, GFI1

Column: mmc5.xlsx-FOSL1_target_genes_rRA-Refractory_RA_140_FOSL1_putatative_target_genes
Genes (133): ADK, MAMLD1, TIAM1, CEP83, PFKP, ATP8B4, CD109, INPP4B, IRF4, MCOLN2, TPRG1, ITGAV, CD47, PTPN13, SPRY1, NT5E, IRF8, YWHAQ, ZEB2, IL1R1, CCL5, GLS, STAT5A, IL2, EPHA4, BCL2A1, BATF, FAM184A, CCR6, LGALS3, GLIS3, MRPL39, CYTIP, CD40LG, BATF3, KIT, SIPA1L2, IL21R, RNF19A, CHSY1, NFIL3, MB21D2, ELL2, TNFSF14, MYO1B, SPAG1, PKIA, WDR43, INSIG1, PTRH2, NAMPT, LRIG1, IER3, JARID2, SGPP2, GLI3, MTHFD2, PRDM1, SLA, ARID5B, RYBP, CCR4, SYNJ2, CD200, TNFSF8, KSR1, TSPAN5, CLDND1, NEDD9, PIM3, LRRC8B, TNIP3, CD58, YES1, DUSP16, DDX10, F5, FRMD4B, GBP2, BICDL1, ENO1, KDM6B, SREBF2, ADAM23, ANTXR2, CDK6, FNBP1, ATP1B3, PRR5L, BTLA, CCL20, GFI1, VMP1, NTN4, CD69, PLCB1, TG, MYC, NDFIP2, MDN1, KCNQ5, SNX9, ATXN1, IL2RA, CD2, CPD, NFKB1, HIF1A, ITGB1, TXNRD1, EZH2, CD44, LRRC8C, SLC7A5, IL12RB2, BZW2, SUSD6, FOSL2, SND1, CD274, PAM, PTGER4, HLA-E, SLC43A3, SLC16A1, KLF6, GPR183, CCND2, STRIP2, GNAI1, AHR, GFOD1, MAF

Column: mmc5.xlsx-RUNX2_target_genes_eRA_upreg-Early_RA_17_RUNX2_putatative_target_genes
Genes (28): ATXN1, PTPN13, EPHA4, ITGA4, ITGB1, EGLN3, USP9Y, CCSER1, PRR5L, CXCR4, ZEB2, UST, MGAT4A, FRY, CLDND1, BHLHE40, IL7R, NELL2, TNFSF8, PLCB1, CCL5, CCR6, ZFP36L2, NTN4, KIT, PTPRM, ADAM23, DUSP16

Column: mmc5.xlsx-RUNX2_target_genes_rRA_upreg-Refractory_RA_44_RUNX2_putatative_target_genes
Genes (44): FRY, IL7R, SEMA5A, ARL4C, NTN4, PPP2R5C, TNFSF8, UST, KIT, CXCR4, PTPN13, MGAT4A, ITGB1, MAF, RORA, CCL5, TRIQK, ADAM12, GLI3, CCR4, ADAM23, WDFY3, ATXN7L1, ZBTB16, CSGALNACT1, TPRG1, ATXN1, EPHA4, CCR6, ST8SIA1, LGALS3, DUSP16, TC2N, NEDD4L, PLCB1, FGF14, ZFP36L2, PRR5L, CLDND1, ELOVL4, EGLN3, NELL2, ITGA4, USP9Y

Column: mmc5.xlsx-RUNX2_target_gene_eRA_downreg-Early_RA_71_RUNX2_putatative_target_genes
Genes (66): CD44, NFKB1, CD69, MTHFD2, TSHZ2, F5, FCRL3, HIF1A, RCL1, TSPAN5, IKZF2, BICDL1, STAT5A, LRRC8C, PKIA, SNX9, FAM184A, KCNQ5, BCL2L11, TET3, PABPC1, PIM3, TNIP3, TXNRD1, CYTIP, SLC7A5, SREBF2, IL2RA, GBP2, IRF4, SERPINE2, CTLA4, IRF8, MYO1B, KDM6B, EZH2, PCBP3, NDFIP2, TIAM1, DDX10, YES1, FCRL1, NR4A3, SLC7A1, MYC, IL21R, NAMPT, BCL2A1, CCR7, CAMK2D, RYBP, LRRC8B, UBE2E2, ARID5B, MAML2, PTRH2, BACH2, CD109, FNBP1, ICOS, IGF1R, GBP5, GLIS3, MDN1, PHF20L1, ENO1

Column: mmc5.xlsx-RUNX2_target_gene_rRA_downreg-Refractory_RA_67_RUNX2_putatative_target_genes
Genes (63): LRRC8C, BCL2A1, JARID2, VMP1, FRMD4B, KDM6B, PCBP3, LRRC8B, SOCS3, DDX10, NAMPT, PTRH2, STAT5A, KCNQ5, TXNRD1, ELL2, SERPINE2, NFIL3, PKIA, GBP2, MYC, MYO1B, INSIG1, FNBP1, F5, HIF1A, MDN1, GLIS3, MTHFD2, EZH2, RYBP, CD69, IER3, TNIP3, RCL1, IRF4, IRF8, FAM184A, NDFIP2, CAMK2D, CTLA4, MAML2, CD44, TG, CYTIP, BCL2L1, YES1, BZW2, UBE2E2, NFKB1, MRPL39, BACH2, FOSL2, CD40LG, ARID5B, IGF1R, TSPAN5, IL2RA, TSHZ2, GFOD1, SLC7A5, WDR43, GLS
